Gene lists read by software from the paper's tables and supplementary files (Rummagene). Names were converted to human gene symbols, whatever the organism studied; row order is not kept.

Genes (20): ADRA1B, BTG2, CAMKK1, CRHBP, DMP1, IQSEC3, JUN, LIPE, MAFK, NPAS4, NUMB, PER1, PLAT, RTEL1, SIK1, SMOX, TCF25, TESC, TTC22, WDR91
Column: srep29693.nxml--Top_mRNAs
Caption: **Table 1**  Top ranked mRNAs selected by the PageRank scoresp-valueMAFKTESCSIK1PER1NUMBDMP1JUNLIPEPLATRTEL1WDR91BTG2IQSEC3NPAS4CAMKK1TTC22ADRA1BTCF25CRHBPSMOX

Paper: PMC4942769
